Paper: PMC8719164 (part 4 of 4)
Source: Rummagene, which extracts columns of genes from supplementary tables. Genes are given as human symbols even where the study used another organism, and not in the table's order.

Column: DataSheet2.xlsx-Pre_vs_post_adipogenesis-Unnamed_15
Caption: Click here for additional data file
Genes (2139): MT-CO2, KRAS, DNM1L, HOMER3, RPSA, AKAP12, ADPRS, POLD2, PAFAH1B3, PPM1G, NFIX, RASSF4, KTN1, AP2B1, XRCC1, SYNC, EHBP1, CXCL2, SAMD9L, RECQL, TACC3, NUDC, NFATC2IP, ACOT7, RCC2, CEP152, SMURF2, TOR1A, CAMLG, POLQ, RPL7, CD24, RPS15, TOMM40, TSEN34, TUBB, PXN, CCDC107, SFRP4, CHAF1A, JADE1, MAD2L2, NAP1L4, RPL35A, ARHGAP22, PA2G4, NUSAP1, REEP4, EPHA2, TTK, MMP7, NFIA, SCP2, ANKRD36C, RPS12, TRIP13, MRE11, ATXN10, SAMHD1, DSP, CISD3, CPTP, MCM5, SFXN1, ERH, ADAMTS12, CALD1, DYNC1LI1, TNIP1, ACAN, DNAJC2, SYNGR2, HELLS, SHC1, PSG4, IFITM10, EXOC7, ITGB1, PSD3, SAMD9, ERGIC3, NCOR1, SERPINE1, PSMD14, EPHX1, SPECC1, CHML, HCCS, BMERB1, KHSRP, COMP, SHCBP1, PLEKHO1, GTF3C6, USP48, THY1, CHMP1B, RIPOR2, ARF1, ISOC2, HAUS6, STIL, DAPK3, PTGFR, SAE1, ASAH1, MMP14, PGLS, BIRC5, LY6K, TMEM214, SCG2, GRAMD2B, STMN1, TNFAIP8, CTSD, PNRC1, LIMS2, PDE4D, CDC25B, STK38, RPS27L, TDG, CCDC88A, IL1R1, OPTN, BTBD6, WWC2, CCDC91, COMMD7, MSANTD3, CDKN2C, SUB1, LDOC1, CHAF1B, IL32, SLC16A7, MID1, ALYREF, KIAA1549L, LMOD1, ELN, FSCN1, PTPRQ, TCEAL1, NCAPH, IGFBP4, BCAS2, CDH2, SRGAP1, NDUFB9, CCDC186, H1-4, KIF15, COLEC12, BUB1B, ARF6, SEC31A, STAT1, IFITM3, ADNP2, UPF3A, FBLIM1, S100A11, CEBPB, GAS6, SLC7A8, TMSB4X, AKT1, CD99, ALDH1A3, DUSP1, CERCAM, KIF18A, ECM1, ARHGAP29, RACK1, TMED10, PACS1, TCEAL3, CDC42BPA, POGLUT3, OCIAD2, TIMCC, NSD3, ANKLE2, RPL26, AP2A1, NCAPG, MORF4L2, MCMBP, MALT1, C19orf53, MCM10, RBFOX2, MED10, EPG5, CIDEC, BTG3, NRP1, CHLSN, HTRA1, IL18R1, KRT19, CDC20, NGF, LIMCH1, RPL36, TRIP6, RBBP4, FARP1, STK38L, SLC44A2, PFN2, NENF, LYPD1, TYMS, BACE2, UCHL5, ATAD2, ZDHHC2, DDX1, KLF15, BRCA1, ADAM12, CAMK1, TRIOBP, PGAM1, RAB11A, MSRB3, DYNC2I2, IVNS1ABP, TMEM263, BEST1, CPAP, ARL1, MOV10, DCXR, PTN, IGBP1, DRAM1, HNRNPC, SF3B4, UXT, ZBTB16, PFKP, ERCC2, TOPBP1, COX7C, CTXN1, TROAP, PCNA, FGF7, ZC3H4, H2AX, MCM4, APPL1, PGP, GLO1, RDH11, HSD11B1, FGD4, ZFAND2B, NEK7, GPX8, PLOD2, TEX30, WBP4, ARPC3, ACTB, EPOR, MAP4, ANKRD13A, FTL, RNH1, CXCL1, RBM25, CRTAP, CACYBP, TPBG, PAPSS2, SSH1, RECK, TSC22D3, EXT1, RPS27, TMEM123, H4C3, MRPS21, METAP2, MGAT1, FNDC4, MRPL41, DYNLT1, CASP3, SH3RF1, COL4A5, NR1H2, MBOAT7, PRPSAP1, MGME1, UTP11, KIF4A, ANKRD26, WNT5A, RFLNB, RPL11, COPS8, C9orf40, PDE5A, RPL24, TPD52L1, SON, DNMT1, UBE2H, KMT5A, ATXN2, KRT18, ELOVL6, TPD52L2, ITPR1, NUP62, LHX9, RAB34, SGO2, SMCO4, DLX5, RPLP1, TMEM106C, NPM1, RPL23, CENPC, ARMCX2, IRAG1, SACK1D, MINDY2, ALPK2, AURKA, MDK, ZYX, ERG28, TMEM243, HIRIP3, RPL14, ROGDI, SLC39A13, RBM8A, GALNT15, IER3, RASD1, VAMP2, MT-ND4L, CXXC5, PAWR, AK1, PGRMC2, GOLGB1, SAT2, KIF2C, MRPL36, CAVIN3, MRPL13, PAK1, SRRM2, SKP2, TLCD4, NSMCE4A, MCM7, GRK6, CCDC92, GPX1, MYEF2, UBA52, FAP, CCDC82, PAXX, TSN, RPL13A, SKA2, CIRBP, P3H2, CFL2, CLTB, ERP29, VEGFC, STX2, ASAP2, ZNF33A, COL1A1, RNF26, FHL2, TMEM14A, NRAS, CKS1B, ADAMTS2, TINAGL1, RPL23A, SLC14A1, TK1, MT-ND1, AZI2, CCNB1, UBC, NAA15, IL33R, PF4, GNAI2, LOXL1, TWIST1, SNRNP70, NDUFS8, EXO1, USP1, PCBD1, FKBP14, ANXA5, MZT1, PSRC1, LBR, OLFML2B, TFDP2, PLP2, SFT2D2, MRAS, CNN3, REXO2, TAF1D, ZFYVE21, SMC5, CKAP2L, MRPS33, PTGIS, CALM3, EIF4G1, DDX52, DNAJC9, DNAJA1, ZMAT3, LAYN, TCF19, SPC24, CEP89, RCAN2, SPTSSA, TMBIM6, MRPS6, C1GALT1, EIPR1, ASF1B, VSIR, CEP290, AKT3, COMMD6, ZDHHC12, CREG1, MT-CYB, CFH, COX7A2L, GARRE1, CLSPN, IL6, DBNL, PRMT2, OAZ1, DKK3, P3H1, MYOF, CSPG4, UBAP2, VMO1, ATP5MC2, CPM, UPF2, OSBPL3, ACTR2, FN1, FADD, DAZAP1, IMPDH2, HNRNPM, NF2, IGF1, CRIP1, SYNE2, NBN, ANKRD28, SELENOK, ODC1, PRKDC, LARP7, CAPG, H2AC20, UXS1, VDAC3, RABGAP1, FGF2, INO80E, EZH2, KATNBL1, RAMP1, TRAF5, RTRAF, TCEAL9, APH1A, SMAD3, BEX3, CKB, ARHGEF10, IGFBP5, SNRPD2, GLIPR2, RAD1, PELO, RBBP7, SLC25A6, MAP1B, TFRC, NTF3, ARHGDIA, EBP, PMVK, MRPL21, POLR2J3, GBP3, PRPS1, NOP53, FRZB, NDUFAF8, CTNND1, DSTN, MYO19, PITX1, FKBP11, NRG1, ITGA11, SGMS2, AURKB, PPP1R12A, RGS4, OXA1L, TRAPPC4, INF2, PMAIP1, FBXL5, PNKD, COL5A1, VPS29, CD151, ACTN4, ELOB, CRIP2, FZD7, EEF1D, KDELR3, TBC1D2, CNOT9, MNS1, RPS4X, SNRPF, DDB2, UBE2I, AKR1C1, ANKRD52, SAC3D1, PSME2, UBE2A, SNRNP27, CASP8AP2, EMILIN1, RAB8A, TNS1, SAA1, SRSF6, ALDH1B1, SURF1, CAPN1, BRI3, CDCA2, RRAS2, STK17A, H3-3B, SBDS, C11orf24, ZFHX3, PRPF4, OST4, VCAM1, PLAT, ATP13A3, PENK, RNASEH2B, NXT1, TAP1, RWDD1, EHD4, RPS3A, CAVIN1, PDLIM2, PSMB10, PI4KB, ANKRD49, IFT25, OIP5, ILF2, NEK2, RFWD3, CKAP4, GTSE1, SUMO3, FRG1, CDKN1A, LUZP1, SPARC, DPY30, GPX4, RTKN2, SDF2L1, BNIP3L, ERGIC2, UBE2S, GALNT5, TUBA1B, BOD1L1, BAZ1B, CLMP, TRIO, TMEM158, RPL27A, TEDC2, RFC3, DOCK5, EIF3H, CKAP2, DHRS3, GNL1, FLOT1, MAGED1, COL12A1, DAPK1, G2E3, APOE, NBL1, MYBL2, NDC80, ITGB1BP1, HSP90AA1, CRISPLD2, TUBB2A, CKS2, IDH2, TMT1A, NCOR2, NAP1L1, EDF1, CCNI, ATP8B1, KIF22, LDHB, ATP5MF, IQGAP3, MGST1, GLIS2, RPS9, HERC2, MAGI1, SH3GLB1, RNF5, CNPY2, GPN3, ANGPT1, C1orf174, RANGAP1, GRN, CDCA7L, PRIM2, DDAH2, DAD1, COPB1, COL8A1, E2F8, KNSTRN, TP53I11, MAP4K4, ODF2L, UBXN6, WEE1, MIS18BP1, MFAP5, EIF3M, NASP, PTTG1, PKP4, PRSS12, GAS2L3, SF3B1, EXOSC9, APOD, VRK1, GUK1, OLFML3, SPCS3, MICOS10, PDLIM7, RGS2, HPF1, ELP6, GOLGA4, FXYD5, MELK, LAPTM4A, PRRX2, GPR161, NUF2, IDI1, HP1BP3, EGFR, NSD1, CARHSP1, CEP78, RNF126, PFDN4, SVIP, CLU, LSR, STAG1, CDT1, LAMTOR5, UACA, HERC4, F3, MASTL, COPS3, NMT2, AHI1, HMGB1, FERMT2, RASSF1, SLIT2, C12orf75, DHX15, ADCY7, UBE2T, NAE1, TNS3, EIF3E, CEBPD, TGFBI, FKBP9, ATP5F1E, KLF9, ATP2B1, PHF19, TPMT, LMO7, DUSP14, COX4I1, EFEMP2, FAT1, RPL13, HLTF, FKBP1A, PSG5, ROCK1, EIF2AK2, PIF1, FLNB, SMARCA1, SPTAN1, LGALS1, SLF2, ACTR1B, TTLL7, TSPO, PYCR1, KANK1, ANXA6, TIMP1, HLA-C, PSMD2, PLAU, FSTL1, LUM, IWS1, FAM111B, TRA2B, PLXNA4, CENPA, STEAP4, DCTPP1, CIP2A, KDELR2, CFAP97, SOX4, ILK, TADA3, CTTN, NRBP1, ATP5PO, RPL41, HDLBP, MCM6, ATP1B3, FKBP10, KLF2, CENPW, PET100, RRM2, IER2, FLNC, PIN1, ARPC1B, AKR1C2, MCU, RPS27A, S100A10, THBS2, BUB3, EMB, TRIP11, TMEM208, SLC25A36, DKK1, PLIN3, LIMS1, TMSB10, CAPZB, RPL37, MYCBP, CCL2, UBXN4, RPLP2, AOPEP, ATP1B1, NUDT1, FANCA, HNRNPAB, SNTB2, PRR14L, TMTC1, SLC4A4, HAT1, HES1, SCAND1, H2AC25, POLDIP2, SMC3, LAMTOR4, GMPS, NSD2, BAMBI, ATP5PD, DYNLL1, CSTA, TSLIG3A, CCDC167, COPZ2, SLC2A4RG, ILF3, ARPC4, UGDH, MYL9, KIFC1, EIF1, PKM, NCS1, GPSM2, MYH9, SNCAIP, TSPAN4, SLC35B3, TPST2, TAGLN, DCK, CENPF, RPL4, LAMTOR1, LMO3, KRT16, GMPPA, RPL39L, PTX3, CISD1, FGF1, KCNK15, HNRNPK, DDIT3, PBK, IL1R2, BNIP3, DAXX, RPS7, SNRPG, PTGFRN, UQCRH, TM4SF4, RBBP8, PMF1, SNAI2, B4GALT2, LGMN, TARDBP, SPOCD1, SSBP4, CIT, PPP2CA, VAMP5, RAB5IF, LOXL3, MTF2, HMGA1, SPCS1, NAGK, DYNC1I2, SORBS2, KRT10, PSMB7, KCTD20, MYC, MT1E, KAZALD1, TCAF1, EIF3G, LEPR, RPA3, CAP2, ZEB1, NECTIN2, ARF4, NTN4, CES1, SKIC3, RASA1, DST, NUCKS1, TP53I3, UBA6, CHMP6, ALDH1L1, CENPE, ANKRD1, SEC23A, SRRM1, MRPL18, HNRNPA2B1, RIC8A, ARL2, FEN1, TPR, FADS2, ACADM, BOK, PKMYT1, RPS10, KCTD9, SLC39A7, H1-2, PSMB8, GNB1, TCOF1, ITGA3, MBP, DPYSL3, MAP7D1, MYL12A, CCDC68, TPGS2, ELOC, FANCD2, GAPDH, CAPNS1, ACTR3, SASS6, TDP1, CCDC18, CCDC34, BRD9, RPS16, CCNF, ACTA2, EEF2, GORASP2, CDH6, PDIA3, PROS1, MT1M, FGF5, RFC2, UTRN, FAM107A, PPP4C, SSR4, KCNE4, DAB2, ZFP91, NDUFA13, CXCL8, CLOCK, JPT1, ECI2, MGLL, HNRNPUL1, DAAM1, GXYLT2, SMAGP, TPT1, SPDL1, RPL29, PTP4A2, PRC1, XYLT2, UGCG, CNTNAP3B, C1QTNF2, PLS3, GLTP, DEK, KPNA2, COL1A2, PPIB, ANXA2, RNF11, S100A13, NIPSNAP3A, USP14, ANKRD9, SYNJ2, TMEM100, DEPDC1, CCDC80, PFDN5, GLRX, RPS5, TAFA5, ACTG1, RBPJ, PON2, PROK1, RPL28, COMMD4, NCEH1, PHAX, SRPK1, RPL37A, RHOBTB3, CENPM, GAS1, NUDT15, FAM177A1, SERINC2, PSME1, QSER1, IQGAP1, HAS1, TPP1, APOLD1, GREM2, MBIP, PDLIM3, POLE3, BATF, MAGOHB, GCC2, LIG1, PAK2, RARRES1, MYL6, LY6E, RPS26, SMC2, PHPT1, GPNMB, LRP5, CDKN3, SPC25, YAF2, DLG1, EPHB1, KRT14, TEAD4, RPL17, C4orf46, RPS11, RPS17, UBE2Z, RRBP1, ZFP36L1, FOS, MRM2, CRLF1, YWHAH, RHOC, CCNYL1, SH3BGRL, EXOSC8, RNASEH2A, RPL7A, RAD21, REV3L, TMEM256, WDR45B, RAB31, LMAN2, TM4SF1, RAB3B, ITGB3BP, MARCKS, HSPA1A, SDCBP, ZWINT, RPA1, LRRC59, CDK5RAP2, VCL, CCDC14, EEF1A1, CALM2, AHNAK, KCNMA1, EIF4EBP1, KNL1, PDZRN3, ADAM9, DNTTIP2, MORF4L1, GAS2L1, HNRNPA0, LSM3, MYBL1, MT-ND6, HNRNPH1, CYLD, NTMT1, NT5DC2, SYNE1, NAV3, EIF4A2, SLC25A5, MSL3, RPS6KA2, SVIL, BAZ1A, RCCD1, MT-CO3, CDC42, RNF144A, COL6A3, FAH, STOM, ATRX, PARP14, RAB32, CLIC4, ATP5MK, CTSZ, SERTAD2, ATAD5, BCLAF1, EIF4B, HAUS8, DCN, MEST, STIM2, RPL32, RAI14, DYNC1H1, GDF15, CRYAB, SERAC1, SEC11A, HMGB3, ABHD2, ATG101, IL17RE, TMEM160, DAP, TUSC1, C21orf58, PACSIN3, RPS14, HNRNPD, SCN3A, SCN9A, BARD1, HAPLN1, DHFR, ARF5, PDGFC, FIBIN, CDC42EP1, LMNB2, NCAPH2, ANXA1, MET, GFRA1, PBDC1, SAT1, TUBG1, AFDN, BDNF, SLC12A8, FAM20C, EMC3, SLC16A3, ARHGAP23, NEIL3, CTNNBIP1, ANP32E, TEDC1, CTCF, FDPS, CBX5, NT5E, KIF14, SAPCD2, NQO1, PPP1R14B, FRMD4A, ERAP2, NNMT, ROCK2, SH3BGRL3, WTIP, YBX1, BRIP1, PRR16, ADIRF, FAM111A, ESD, SET, MYL12B, RBIS, LAMA4, GAR1, EIF3K, DENR, RHNO1, INHBA, KRTAP1-5, EIF5AL1, SMTN, WDR1, RSL24D1, BAD, FAM114A1, SRSF2, MCFD2, SH3D19, FN3KRP, EPB41L2, ARL2BP, ZC3H7A, DLC1, CARD10, TMPO, IFNGR1, AKAP9, FANCB, UBXN1, CDK2, CNP, CALM1, PTPN14, COX17, ANPEP, ST13, COTL1, INO80C, RAB20, NCAPD3, MT1F, ALOX15B, ANKRD36, KLF6, SFXN5, GLS, TMEM87A, PPIG, FUBP1, ADH1B, USP10, MME, SKIL, TRAPPC1, HMGXB4, RRAS, NUDT4, MICAL2, HSPA8, PRDX2, PTMS, MT2A, GREM1, CRIM1, P3H3, SLC75A1, LTBP3, FANCI, NUP58, LRR1, ATF4, NDUFS5, IGFBP3, EIF6, TMEM147, CLTA, RRM1, APOL2, TIMM17A, APPL2, ARSJ, SMC1A, EGLN2, CTDNEP1, PFN1, SELENOS, LARP1B, LAMA2, YWHAZ, RPL10A, BCL2L12, AJUBA, RBL1, SLC44A1, CABIN1, PLPP3, GBP1, PLAUR, RPS15A, PTS, MCM3, SCCPDH, ACSL1, ARPC2, CDK11B, PSAP, DERA, MT-CO1, FAM43A, PLEKHA2, HMMR, GFPT1, RALB, SAA2, GLIPR1, ACKR1, EMP3, THBS3, PSMD4, CUL4B, TFAP2A, HSP90B1, FKBP5, KIFBP, SEMA5A, PTPRG, GALNT10, KRTAP2-3, CEP57L1, ANXA11, RGS3, OAT, PLK2, PPDPF, CYB5A, RPL10, SH3GL1, PYGL, GYPC, COPRS, SMC4, NHERF2, VKORC1, EZR, SYNCRIP, ESYT1, CCM2, CCN4, SLC8A1, KIF18B, NIPBL, RPL35, PTBP1, U2SURP, MSH6, MTHFD1, CAV2, DEGS1, TOMM20, STK25, DDX5, STING1, PCBP4, PITHD1, PPIP5K2, CEP41, CSRP2, NRM, C1orf122, OAS3, MSH2, GOLGA3, HEG1, NDE1, ANKRD12, CHPF, FBXO5, TUBB4B, RPS6, FOXP1, SERPINE2, POLR2L, SEC24D, EPHA5, CYCS, TMEM237, PDXDC1, MLLT11, TCF4, MAD2L1, NANS, MACF1, TSPAN3, LSM6, COL16A1, BMPR2, RBM3, CREB3, VCP, TMA16, FAM107B, RPL30, DBN1, KPNB1, GNG12, NUPR1, ATP6V0E1, TAX1BP3, VANGL1, WDR76, SRRT, SNRPD1, PDCL3, MTCH1, DUT, SH3KBP1, MAGED2, MAZ, RBX1, LIMA1, CALR, SLFN11, BRD7, CAP1, NDUFS2, POLR1G, SUZ12, HSPA5, WWC3, SSRP1, EWSR1, CCT5, RPS28, CCNA2, BBLN, BCL6, YWHAE, RAB27A, MFAP2, HJURP, DHCR7, SLC20A1, WAPL, SGCE, ZNF593, MAP2K1, BID, COL11A1, COX7A1, PSMC3, PBRM1, SMIM15, CHID1, DLGAP5, GLT8D2, FAM89B, CDC27, CEP112, GNG5, LTBR, NUCB2, PHC2, TJP1, MAP1A, CAV1, CCND1, LOX, ADCY4, FILIP1L, RALY, FAM133A, CASP2, CREB3L1, ADD1, ORAI2, PHLDB2, RPL15, COPS6, PPP1R12B, GDI1, DPP7, PAPPA, GCHFR, SUGCT, TMF1, PPP4R1, CCDC69, MEGF6, MGAT2, ARPC5L, SRSF4, NREP, MBNL1, TUBA1C, PSMB9, MYLK, DRAP1, RFC4, MYADM, MOK, LMNA, GPRC5A, KIF5B, DTL, MTAP, BDP1, KCTD12, PDGFRB, CKAP5, HYLS1, TMEM200A, CCDC50, YBX3, HRCT1, POSTN, LMNB1, NIPA2, CHEK1, USP5, TUBB6, SF3B5, IKBIP, TXNIP, HMGB2, GINS2, FCGRT, MORC4, BST1, MRPL23, FBXO32, ARPC5, SPIN1, FIP1L1, CSRP1, PDE7B, UBA2, DDIT4, ACTC1, CEP350, LMO4, SUPT16H, GGT5, LPP, ANAPC5, SIVA1, HEXB, ATP5MJ, PRRC2C, RIN1, BRIX1, TFG, PLCB4, LASP1, ESCO2, MED8, RDX, ASXL1, GIPC1, NEGR1, LEPROT, PIMREG, RSL1D1, ANKH, PPP1CA, PEAK1, SCAF11, MXD3, SLC38A2, TIMP3, RPL27, CLIC1, COL6A1, PHIP, UQCRB, NAV1, FASTK, LOXL2, TARS3, PGM1, SNAPC1, PSMC3IP, RPS19BP1, RAD51AP1, RPS8, CCAR1, SCG5, HDAC2, LRRK1, RUSC1, MND1, PEAR1, WSB2, SNRPE, PAK4, HEBP2, MRPL33, SMARCE1, IGFBP2, AARD, TPRKB, CADM3, PRSS23, PIEZO2, DEPP1, RPL31, ADAM19, SH2D4A, TRNAU1AP, ITGA5, TRIM59, BPTF, GDF5, KIF23, FOSL1, UBE2V2, DIAPH3, IFNGR2, LY96, CAPN2, TPM2, LIMK1, NDST1, SMARCB1, CYRIB, CYBRD1, RPLP0, RIF1, CBR3, GJC1, SLC39A1, HNRNPL, CENPQ, SYT1, SLC4A7, CEP135, SERPINH1, CDK2AP1, WASF3, CD164, TNFRSF12A, TCEAL4, HIGD1A, CNN1, PSMD1, KRT8, STIP1, SRGAP2C, FLNA, LBP, NTM, TUBA1A, BRK1, SLC25A3, RPS19, RPL6, SORBS3, METTL21A, CFI, PGRMC1, CBR1, LRRC42, MLF2, C5orf24, HSPG2, CNTLN, ECT2, BRD8, HINT1, TMOD3, NDUFB5, PYCARD, KIF11, USP16, FABP4, DBF4, ACTN1, ANLN, MAP7D3, HAGH, PHF1, EIF3F, RACGAP1, CST3, GNPNAT1, RPL8, CASP6, AP2M1, H1-5, MCUB, TES, SCUBE3, PHETA2, TMEM59, TIMM23, PCBP2, COBLL1, ZZZ3, DPM3, GLUL, PLK1, CORO1C, OSER1, YWHAQ, FRMD6, SNX7, TTC3, CKLF, KLHDC3, DDT, TLN1, STC2, BUB1, SH3PXD2B, PHACTR2, SQLE, BTF3, SRSF9, CD82, TNFRSF11B, TIMELESS, CCDC137, TBXAS1, CEP55, GPX3, CRAT, CRABP2, STEAP1, PLAAT4, IARS2, PARP1, CBX1, TMED9, RAD18, ARHGEF19, CDKN2D, RPS3, SLC20A2, UBL5, SLC25A4, PGD, THOP1, CENPK, PTGES3, OXTR, RPL5, HIPK2, CFD, TGM2, BDKRB1, EPHB6, LETMD1, FOXO1, BRCA2, BCKDK, PIK3R1, COL3A1, SNRPB, MAFB, KNTC1, DCP2, SACS, GABPB1, CXCL3, FKBP8, GNB4, FOXO3, CTNNA1, CCBE1, TAPBP, DIAPH1, EBNA1BP2, HSBP1, TPM1, MYO1C, SPATA20, HSPA12A, PTTG1IP, SETX, TMEM14B, PSIP1, P3H4, HYI, RPL34, CDCA5, DUSP23, SLC52A2, CNIH1, ITGBL1, KIF1C, KATNAL1, RANBP1, ARHGAP11A, CMTM8, WWTR1, CDC45, TPM3, PDIA5, LSAMP, SRSF7, ATP5ME, JAGN1, SMCHD1, IFITM2, RHOD, DCAF6, GPX7, CDO1, SVBP, SGO1, SMC6, BMAL2, GLT8D1, GTF2A2, SESN3, POP7, INIP, NCAPD2, SRSF10, COMMD3, SQSTM1, QSOX1, CFL1, FZD2, MRTO4, ARFGAP3, ZDHHC6, WNT5B, DMPK, SNX6, ATN1, C1orf198, TMEM179B, ARID1A, PHF6, ATRAID, RDH5, ARHGAP18, TRAM1, XRCC5, CDCA4, VMP1, S100A6, GSDMD, CPA4, CBX3, SCARA3, RHOA, LTBP4, PSMB4, LAMP2, PXDN, ZNF148, POLD3, NCAPG2, AMOTL2, MANF, HLA-B, PRKCA, RPL39, ASPM, EML4, RPL12, NDUFC1, CCP110, SERTAD4, OLR1, E2F1, SERPING1, EIF2AK4, RPL18A, PFDN1, EHD1, AHNAK2, CCNB2, POMP, BCAP29, VASP, MAP2K3, RPL3, G0S2, AIG1, EDIL3, MAP4K5, MAOA, CDCA8, BCL7B, CMC2, NUP107, PPP1R35, RGMB, MPC2, EFEMP1, XBP1, RPA2, KIF2A, APLP2, RPL19, PAFAH1B1, HMG20B, PTPRS, RAB2A, RPS18, MRPL40, ENC1, PSAT1, GMPPB, ADAMTS6, AXL, SRSF3, PPP1R18, SORBS1, KNOP1, ACTL6A, CENPU, RAD51, RPL9, SMYD2, AMPH, DNAJC1, NUTF2, ENO1, MEIS2, RPS4Y1, SSX2IP, ITGA10, TMEM130, SQOR, LMAN1, MMS22L, CSE1L, EBPL, THRAP3, DTYMK, KIF20A, AAK1, CDCA3, TOP2A, SRP9, LGR4, DOK1, CDC6, BGN, SPTBN1, LITAF, PHTF2, AVEN, HNRNPA1, RFTN1, EHBP1L1, CNN2, HMGN1, CENPV, SKA1, CDC16, TFDP1, TBCB, FNIP2, SLF1, PCM1, EIF5A, TNC, NPR3, TP53I13, HPCAL1, SDC4, MYO1B, CTNNAL1, NFU1, DSN1, LPAR1, PHLDA2, GDF6, PARK7, APELA, RPL38, EEF1B2, IFI27L2, RPS2, CENPO, BTG1, TMEM230, MCM2, RFC1, SUV39H2, POC1A, ENG, NPC2, ZWILCH, RAB13, SDC2, UBE2C, CHD3, CNTRL, CD44, SLC39A10, RPS20, RNPS1, LTBP2, NKTR, FHL1, DPT, FTH1, TP53, TBC1D19, TCF3, PKD2, GNL3, IGFBP6, SHOC2, ANAPC16, PGM3, SMS, GNAI3, BCAT1, EMP1, CDK1, BCAR1, RHOQ, USO1, PDE1C, RAP2A, CXCL12, LZIC, PDK4, TCERG1, HSPB7, RAN, HMOX1, RNF145, PEBP1, MXI1, VCAN, ENPP2, TPX2, EBF1, HDDC2, RAP2B, RPS6KA4, KIFC3, TRAF4, HDIP1, TMEM64, KIF20B, RAD23B, HAPLN3, WDR83OS, ZFP36L2, ALDOA, PALLD, RPS23, MSN, MT-ND4, YIPF2, CEMIP, FUS, NMU, CSTB, NACA, ATP5F1D, SLBP, ORC6, HNRNPR, METRN, RPS25, RPL18, CHMP3, GALE, MT1X, CWC22, CLIP1, SEC61B, CYBA, TGFB1I1, RPS13, STC1, BAALC, HSPB1, GADD45GIP1, FAU, BMP4, H2AZ1, CEP162, CUTA, FANCG, C12orf57, SRPX, MYL5, PHACTR4, POLR1D, MKI67, NFIL3, SIPA1L1, DCBLD1, PAGE2, AFAP1, EIF4G2, H2AJ, TAF10, WBP11, UHRF1, S100A16, S100A4, CCNB1IP1, EVA1A, TALDO1, ACAT2, PEA15, RABGEF1, DNAJB1, PLK4
